Paper: PMC9877045
Gene lists read by software from the paper's tables and supplementary files (Rummagene). Names were converted to human gene symbols, whatever the organism studied; row order is not kept.

Column: 10354_2022_Article_983.nxml--Mutated_gene
Caption: whereas mutations in the ZRSR2 gene were more common in patients without hypergammaglobulinemia (Table **5**)  Molecular features stratified by the presence or absence of hypergammaglobulinemiaNRASKRASCBLNF1PTPN11TET2IDH1/2ASXL1EZH2DNMT3ASRSF2ZRSR2U2AF1SF3B1RUNX1TP53
Genes (15): ASXL1 CBL DNMT3A EZH2 KRAS NF1 NRAS PTPN11 RUNX1 SF3B1 SRSF2 TET2 TP53 U2AF1 ZRSR2
